Paper: PMC10724577
Source: Rummagene, which extracts columns of genes from supplementary tables. Genes are given as human symbols even where the study used another organism, and not in the table's order.

Column: mmc2.xlsx-Table_S2-Table_S2_The_150_top_upregulated_and_downregulated_DEGs_in_HCC_patients_used_in_CMap_query
Caption: Multimedia component 2
Genes (149): ITPKA ESM1 PEG10 PDZK1IP1 E2F1 CENPM HMGA1 COX7B2 TOMM40L EPS8L3 SPARCL1 CDKN2A CCNB1 PGC MAGEA1 MCM6 NUSAP1 PTTG1 HKDC1 DDX39A NUF2 CDC45 AURKB AURKA CTHRC1 SNCG UGT2B11 CDCA8 RBP7 HMMR KIFC1 TYMS TGM3 GABRD ASF1B SKA1 PBK TOP2A CENPF TPM2 COL4A1 TROAP MUC13 SLC51B NHSL3 GPC3 CDKN3 TCF19 SFN HSPB1 MMP11 PAFAH1B3 MCM3 UBD SACK1D UBE2S CDK1 NQO1 CCNA2 MYBL2 RNASEH2A NOTCH3 STMN1 UBE2T COXFA4L2 REG3A OLFML2B RECQL4 CENPU COL15A1 RRM2 SQLE MCM2 BIRC5 NDC80 CCL20 NCAPG SMG5 FEN1 G6PD BAIAP2L2 GMNN CDC6 NEK2 PRC1 PLVAP CDKN2C TACC3 S100P ASPM CDCA5 CDT1 KAT2A KIF20A KIF2C ANLN TP53I3 ZNF692 ALDH3A1 NT5DC2 MDK ZWINT AFP AKR1B10 EEF1A2 SPP1 AKR1C3 KIF4A TPX2 ENTREP3 KPNA2 CENPW CAP2 TMEM106C SPC24 MKI67 PTP4A3 ROBO1 CD34 TMEM150B SPINK1 GNAZ LCN2 THY1 CDC20 HRCT1 APLN UBE2C SEZ6L2 TK1 FOXM1 RACGAP1 ACSL4 BOP1 IQGAP3 CCNB2 PDGFA ETV4 DUSP9 SLC26A6 EZH2 GPAA1 COL4A2 COX4I2 DTL HJURP THBS4 MELK PLK1

Column: mmc2.xlsx-Table_S2-Unnamed_1
Caption: Multimedia component 2
Genes (150): SLC25A47 ECM1 THRSP MT1G SPP2 BCHE BBOX1 LYVE1 ANGPTL6 SLCO1B3 ADAMTS13 TDO2 CFP KCNN2 C6 GCGR ADGRG7 CDHR2 GLYATL1 AKR1D1 HRG HAMP HSD17B13 AVPR1A RDH16 MT1A LY6E MT1H BMPER SFRP5 DIRAS3 SAA4 CYP2A6 UGT1A4 FXYD1 OIT3 MFAP4 F9 SLC22A10 DNASE1L3 VNN1 ASPG CYP2C9 LPA NAT2 MT1M SDS CYP2E1 UGT2B7 CYP2B6 NNMT AFM FBP1 MFSD2A TCIM MT1F TMEM82 CYP4A22 CLEC4M HBB CRP HGFAC ANXA10 AADAT MT2A CHST4 CLEC1B JCHAIN SHBG ADH1B CNDP1 TAT CYP4A11 FOS IGF2 LCAT CYP2C8 CXCL12 ADH4 CYP1A2 GLS2 ADH1C SAA2 IGFALS SRD5A2 GYS2 FCN3 CYP3A4 FOSB STAB2 HPD PZP MT1E ADRA1A HAO2 LIFR COLEC10 HP BHMT PTH1R CD5L SAA1 GLYAT C9 PGLYRP2 CLTRN DPT GHR VIPR1 SRPX MARCO ACSM5 GNMT SERPINA11 EGR1 APOF CXCL14 DCN CPS1 PCK1 SLC10A1 TTC36 CRHBP CYP2A7 CYP8B1 INMT GSTA2 C7 MOGAT2 HSD11B1 BCO2 ALDOB DBH MT1X CLRN3 HPGD CYP26A1 ADH1A CLEC4G UROC1 KDM8 RETREG1 SLC22A1 CYP39A1 FCN2 MBL2 TIMD4 CETP UGT2B10 INS-IGF2
